Gene lists read by software from the paper's tables and supplementary files (Rummagene). Names were converted to human gene symbols, whatever the organism studied; row order is not kept.

Genes (332): LYZ, CIROZ, MYEOV, HKDC1, CHRNA3, INSC, CYP2W1, VSTM2L, GRIA4, GALNT5, GDPD2, PIGR, ADH1B, KIRREL2, CIDEC, IHH, CHGB, TRIM10, MATN3, ADRA2A, CYP4F3, NKX2-3, PRKCG, SERTM1, HTR3A, GCNT3, PPP1R1B, ADH6, CYP3A5, CEL, SCG2, COMP, MYO1A, TNFSF11, NR1I2, CASR, ARX, HNF1A, ATP2B3, LHFPL4, PRSS21, KCNS1, CALHM3, ALPP, ARHGDIG, FUT6, CEACAM6, SLC4A10, F5, RAB3C, NWD2, SSTR3, VNN1, MMP7, SLC8A2, EDAR, VTN, CTSE, SPOCK3, ATCAY, INA, CDX2, DUSP26, PDZK1, PSCA, OLFM4, BCL2L15, KCNMB2, NPC1L1, GPA33, MYRF, GREM1, TMPRSS3, SULT1B1, MMP11, CARD11, COX6B2, CYP3A7, ALDOB, FA2H, CLDN6, PRAP1, PPP1R36, C7, PLA2G2F, LAMP5, AMBP, MUC16, SH2D7, TMPRSS4, HHLA2, PF4, CCDC181, PTPRR, MFAP5, S100P, KBTBD12, SLC13A5, SLC35D3, SLC3A1, APOBEC2, ABCG8, CHST4, ANXA8, PCSK1, CELF3, CCL24, PLP1, SEZ6L, FUT3, CREB3L3, ITIH1, ADH1A, CLDN18, HHIP, HS3ST5, SHH, VILL, UNC5CL, KLK1, PPP1R14D, COL11A1, BCAS1, KIF5A, LRRC66, CYP3A4, FAM3B, KCNK10, BTNL8, PGC, ERN2, CLCN1, KCNH8, SLC39A5, SULT1E1, CHGA, SLC9A3, PNMA2, AQP8, PRPH, CDHR2, DDC, SDCBP2, PRG4, PRSS3, HAVCR1, PHYHIP, APOD, DPP10, TMEM151A, NUTM1, SCRG1, MUC4, SEZ6, TRIM54, ST18, MUC5B, REG4, SLC6A20, BAIAP2L2, DPEP1, TCN1, APLP1, TESC, PCSK1N, GCGR, PRDM16, CXCL6, ITIH3, CNTN1, ITIH2, MSLN, AMY2A, SERPINB2, NPTX1, LCN2, ZG16B, LGALS4, PRSS1, VGF, TMEM132C, GPX2, SCG5, MMP28, FER1L6, ADCYAP1, YBX2, SH3GL2, TM4SF20, LEFTY1, ERICH5, LRRC19, VSIG1, THBS4, CCDC198, SOX10, GPR87, CDHR5, PLCXD3, TNNI2, DUOX2, CLDN10, GJB5, CABP7, LGALS9B, PLA2G10, TMEM163, ARSL, SLC26A9, CXCL5, BTNL3, SLC6A17, GJB3, MIA, SPTSSB, GPBAR1, KRT17, GJB4, FXYD2, RXFP4, NTSR1, FOXA3, CCR9, COL10A1, PAPPA2, GAL3ST1, GIPR, ASPDH, LGALS2, TRPV6, GHRL, ZNF488, GABRA2, B3GNT3, CYP4F12, EREG, COLEC11, NEURL1, ATP10B, MBOAT4, MCEMP1, UNC80, NRXN1, GPR35, PROM1, MUC6, NHERF4, VWA5B2, ELAVL4, PTPRH, PI3, C4BPA, CILP, C4BPB, HAS1, CALN1, ANKRD1, TRIM29, VIL1, DEFB1, CXCL17, TRPM5, KRT13, NSG2, SFRP2, WNT7A, KCNA6, ALB, COL17A1, PRAME, AVPR1B, UPK1B, SCG3, PDIA2, CREG2, SFRP5, PHACTR3, RETN, TRIM15, PTPRN, FOXI1, AMN, BAAT, KIRREL3, DNAJB13, NXF3, KCNQ2, ANXA8L1, POF1B, ZYG11A, RFLNA, MAB21L2, CPLX2, ONECUT2, HEPACAM2, DHRS9, EPCIP, SMIM24, SYT5, LRP2, CLDN2, ADH4, ANGPTL7, KIF1A, SIX3, BEX1, FAM177B, ST6GALNAC1, MADCAM1, TRNP1, CRISP3, PLPP4, FGF5, SLC30A10, NR0B2, PLA2G1B, VSIG2, MYOM1, SLC28A3, SCT, PLAC8, ZNF750, KLRG2, KCNJ16, SACK1A, FAM3D, CNNM1, RBP4, MYO7B, SLC4A4, CYP2S1, GRAMD1B
Column: Table1.xls-Table_S1-Genes

Genes (2067): KCNG3, KLF15, CCL24, DYNC1I1, RGS22, KLKB1, JPH3, PCDHGA3, KCNN2, C16orf89, PRSS1, PMP2, NXPH4, RIC3, TACSTD2, TRIM50, CDKL2, TSPAN15, SSTR3, IRX5, NEFH, FAM169A, GPR87, RIMBP2, HSD11B2, PRSS33, FXYD6, CDO1, SLC44A4, HOXA10, GPRASP1, EFNB1, ASPA, AGR2, ATP1A2, ATP8A2, OPRD1, ABI3BP, KCTD16, TLX1, BAIAP2L2, KCNJ8, GLT1D1, FOSL1, GNMT, KLRK1, H2BC11, AQP5, CHST9, DNAH9, REEP2, SERPINI1, PCDHA3, SLC4A10, TNNT3, SYNGR4, ITLN1, CD200, C14orf132, MATN4, TNFSF11, CD55, LTK, B3GAT1, RTL9, CCL14, GLYATL2, APBB1, WNK3, CCDC181, AHNAK2, DOCK3, TMEM59L, GPM6A, RIMS2, DQX1, MSLN, BEX5, TEX11, ADGRG2, KLK1, PKP1, SLC8A3, TBX6, CYP4F12, RSPH9, CAND2, GABRB3, PKNOX2, LY6G6C, LY6E, SFTPA2, PKHD1, H2AC7, ADCY5, FABP4, MROH8, MYEOV, LGALS2, PIWIL1, GPR78, TNXB, SEC14L5, MFSD2B, SHISA9, CEL, RAB39A, SMIM32, ARHGDIG, SARDH, TUBB1, UPB1, CXCR6, TNS4, IGFL2, CHST5, ACTL6B, BCL2L15, RDM1, FOXH1, CASR, ADD2, CLDN18, CMKLR2, KCNH6, HTR2A, SEPTIN3, SLC7A11, GPD1, ELL3, ENHO, CYP2S1, SYTL5, TMPRSS7, CORO2A, INAVA, CASTOR2, SLC39A4, PLA2G4F, OSBPL6, CDHR2, SLC30A8, IL1A, CFAP73, SETBP1, AMPH, PCDHA5, DDC, RFPL2, WNT7A, PRRT4, PPP1R14D, SPAG6, LIPM, RNF183, FAM107A, SCN3B, GPAM, FYB2, FCN3, CST4, FTCD, MMP28, TCEAL5, ADAMTS8, CCL16, CLCNKB, ACACB, GNG7, ZNF536, CMKLR1, KCNJ16, SFN, ANXA8L1, PLA2G10, ADARB2, GHRL, CARMIL3, NACAD, NIM1K, BATF, SLC12A5, KLHL30, IGSF1, MROH6, ARFGEF3, FRMPD1, IL1R2, HRNR, ZNF540, LRRD1, H4C5, PRLR, AOAH, GRB7, ZNF467, ALDH3B1, P2RY13, H3C6, PIPOX, IGFN1, HSPB6, TRIM10, PLAAT2, MELTF, SCN3A, RAPGEFL1, CRISP3, MLC1, TMEM132C, EFNA4, CLEC3B, RHOF, CYP46A1, ANGPTL3, TFF3, SELP, FRRS1L, LONRF2, AQP1, SPINK13, MAGEH1, ITGAD, ABCA8, CIMAP2, PDZK1, PLCXD3, KNDC1, TMEM52, EPHA5, VAT1L, RASA4, WNT9B, GJB5, ECHDC3, NPAS4, MRO, GCH1, SULT1E1, LRRC8E, DNAH3, SPINK1, USP27X, LHFPL7, CELSR1, SLC3A1, TEX38, FSTL4, AOC1, NGEF, TRIM54, POU5F1, PLCB3, RHCG, KRT20, PTGDS, ACVR1C, SLC13A5, GABRA5, DKK1, TCEAL2, ATP6V0E2, ENPP5, CARD11, RASAL1, INHA, TRIM7, CDK5R2, ITIH1, ERO1A, GDF10, LYPD3, CHL1, ADGRV1, MDH1B, CIROZ, STMN4, CALCB, C21orf58, MAPK4, GJB2, KIF6, YBX2, DPT, SH2D4A, PSD, CD99L2, C1QL1, GCK, INS, GPRC5A, FLRT2, PCDHB5, RASGEF1C, APOBEC2, DTNA, A1CF, CYP27C1, PITX1, C3orf52, SNRPN, SPRR1B, CNTN1, MUC15, ITPKA, PRAP1, ATP8A1, B3GALT1, SLC39A5, LEMD1, ANXA13, SULT1C2, CKM, G6PC2, TSPAN1, MESP1, CLUL1, FGF17, CD36, PKMYT1, ART3, LMX1B, NDRG4, ADH1A, DNASE1L3, TLL1, ISL1, HYDIN, FLNB, CLPS, SERINC2, CDH3, HAVCR1, LRRN2, SERPINB4, PTPRN2, CCDC190, TNNC2, CADPS, SLC67A1, BPIFB1, STAB2, EPCIP, ST8SIA3, BIRC7, ST18, SPAG8, PCDHA2, LRFN5, OTUD7A, NLGN4X, HTR1B, CTRC, MCOLN3, MBOAT2, WNT4, VEGFD, CNIH2, ADGRG7, SLC16A9, ALAS2, OAS1, FBXW10B, SLC7A2, ANGPTL1, UPK3B, SLC35F4, CREB3L1, H2AC8, RERGL, CALY, HOMER2, SCAMP5, MOGAT3, NAT2, GRIA4, ABCA3, CCR5, SVOP, REP15, SAMD3, HCAR2, FAM171A2, KCNC1, ITGA2, MOB1B, MUC1, MBOAT4, LRRIQ4, MAL2, FZD9, PPP4R4, SEZ6, ITGA6, HEPACAM2, POU2F3, VGLL1, MAPK8IP1, SLC38A3, CNTN5, TINAGL1, MYRIP, HS6ST3, HS6ST2, DNAAF1, PPFIA4, SHE, GRHL1, CAPN9, HKDC1, MYH16, TFAP2A, CD8A, AMIGO1, RIMS4, HOXB8, SORCS1, TRPM6, AMHR2, SRMS, CPA6, ZNF676, ZSCAN4, PERM1, MB, CALHM3, TUSC3, CNTFR, RNF39, TMEM88, GPR37L1, ODAD2, HJURP, SACK1H, ASXL3, PADI4, ABTB3, PCP4, FGL1, RALYL, SLC45A3, WSCD1, BEX2, MAPK8IP2, TRPM3, PDIA2, SLC35F3, SEMA3G, CPB1, LAMA3, LRFN2, LGALS9C, VGF, SLC7A8, CYYR1, BACE1, LAMC3, COL6A6, ELOVL4, XKR7, PDGFD, SPDEF, PPP1R13L, LGALS7B, PDZD4, NOVA1, NRG2, CACNA1G, GKAP1, PPARG, SNAP25, KLB, GLDC, KRT17, SCNN1A, C2orf66, P2RX5, FOXD1, TMEM151B, PRR18, CREG2, CELA2A, NEFL, CNGA3, KCNT2, SPTB, ADORA1, IGF1, POMC, MYO16, SLC25A53, TIFAB, MAFB, PLS1, CACNA2D3, KCNB2, DCST1, HPN, NOS1, KCNJ11, INA, ADCYAP1, ADCY1, ZSCAN18, CEACAM5, GALR1, UNC5D, VWDE, CBLN4, ADRA2C, PITX2, TENM1, KLK8, NAPRT, CLIC3, MCF2L2, DLL3, NTF4, ONECUT3, KCNG1, CHST6, EPO, FKBP11, GDPD3, C4BPB, MUC16, CAVIN2, BSN, EOMES, H2AC11, NSG2, SLC22A17, S100A4, GSTA2, BEST3, C9orf152, SNTN, LGR6, TMCC2, CLEC10A, FEV, SDR16C5, AMDHD1, CRHBP, CHD5, SSTR2, TMEM170B, TGFBR3, CFTR, FAM163A, CCNP, RET, ZFP57, H2BC18, ALDH3A1, UTS2, GDAP1, BMP5, JPH4, SEMA4B, ASPNAT, BEAN1, ENTHD1, MUSK, ADGRG5, MYLK2, RDH12, FIGN, TAGLN3, PCDH10, EGF, CCDC178, ZNF471, B3GNT6, KLF5, ASTN1, SLC9A2, CLGN, TMEM100, HAPLN1, KCNMA1, CYP2C9, NMUR2, GCNT3, GCG, C8B, TCP11, STX19, NEGR1, RGS7, SV2A, MAT1A, ANKRD7, MPPED2, GLP2R, GJB6, SERPINA10, LFNG, FAM171B, IFI27, IGFBPL1, MYOT, SEMA7A, PLIN1, NKAIN1, PPY, EMX1, LRRC4B, ATP1B2, DSCAM, SLITRK2, LRRC73, INSM1, PCDH17, COL25A1, KCNA5, LRRC37A3, KCNK16, LRRC8A, ADGRF1, MT1H, KCND3, NKX6-1, CABP4, FOXL1, AMER3, MYH14, OGN, ZNF843, CYP2W1, DSCAML1, TRPC4, ONECUT1, OLFM1, MPP2, MSI1, GRIK2, CDC25C, COL14A1, SLC43A1, SNCB, RAET1L, RAB25, F10, PDXP, EGFL7, ZMAT1, AMBP, MISP, SLC18A2, ZSCAN1, DNAJC12, MUC13, SLIT3, TMEM92, SLC8A1, EPPK1, DLGAP3, APOBEC1, ATP6V1G2, LGALS12, MLPH, PAIP2B, CBLC, CD1B, APOH, TMC5, TGM5, KCNK3, STK31, ITGA3, MAN1C1, PHYHIPL, MYH7, ARX, ZP1, AQP8, HCAR1, CECR2, CDC42EP5, NUPR2, SRPX, TRIM9, DNAJC6, TRPM4, ANKRD53, GPR158, TMOD2, FLG, PLIN4, EPHX3, PLA2G4D, RAB9B, PCDHB4, EPHA7, SLC4A11, SERPINB3, REG1B, NPY, APOL1, RLN2, PHF21B, PHF24, HBA2, ODAD4, MYT1, SMOC1, CDH22, LPAR5, IGF2BP2, SPINK4, TPPP, SACK1E, DPY19L2, LY6K, RBFOX3, RGS6, EPS8L3, PHACTR1, KRT14, TM4SF1, PGR, PLA2G1B, OSR1, IGSF21, SLC17A9, EDAR, ANXA8, EPHA8, SLC45A2, DCDC2, PNLDC1, SLC8A2, CPA1, RSPH4A, FBXO15, SPATA12, SLC10A6, HMGCLL1, RIMS1, ROPN1L, EDNRB, TSPO, CRYBA2, SPOCK3, GCAT, ASB4, GPX3, ANKS1B, PRSS22, FITM1, TUBB4A, FFAR3, DDX25, EZR, RNF180, PDE8B, EDN3, ARHGEF16, SLC52A3, TDRD10, GPR179, ELF3, NPAS3, CTNNA2, ADM, ARG1, ANO7, LIPJ, ASPG, TUB, TMEM74B, SCRG1, TECTA, KIF5C, TMT1A, PGBD5, UCHL1, JCHAIN, CORO2B, KCNK1, TMEM72, MYEF2, PCDH9, ERN2, WFDC10B, LRFN1, TTLL7, S100A14, VIP, CDH4, PELI3, GPRASP2, PNMA3, CYP24A1, CAPN8, SLC30A2, SLCO4C1, MTUS2, CDH10, C19orf33, GLIPR1L2, DHRS2, SCN4A, GZMK, GIMAP6, ACADL, DISP3, KRT222, BTBD16, GFUS, OVOL1, SYT14, IAPP, TMPRSS6, NMU, ZNF831, FAXC, PCDHA1, SNPH, FMN2, IRAK2, ATOH8, GP2, TNFSF9, GDPD2, CCK, DPEP1, FXYD2, SLC26A9, PPP1R3F, GALE, KCNQ2, COL11A1, RAB3C, EFNA3, SP5, UGT1A1, TFPI2, ANK2, DEUP1, TRIM63, PDK4, CALB2, GLS2, FAM222A, UNC80, PEX5L, P2RX1, JAKMIP2, FAM13C, PRODH, OXGR1, AMY2B, HOGA1, SLC26A11, GATM, TACR1, PAEP, ALG1L2, CPLX1, FGFBP3, TMED6, EFNB3, NXF3, LGI3, HAS3, B3GNT3, A1BG, MLXIPL, RXFP4, TMC2, C6, S100A10, FBLL1, SCRT1, SDK1, JUP, GDAP1L1, LY6D, ITIH5, C4BPA, SHANK1, GALNT13, BCAM, RASL10B, MT1G, QPCT, FXYD1, MGLL, CLCA4, ARC, CDH17, NEFM, DCX, PTPRN, TSPAN7, GRIN2D, SNTG1, ARHGAP27, MAP3K15, CDH16, CHRDL2, DLK1, PCSK2, SPACA4, PDE3B, HPD, ENTREP2, FGFBP1, BHLHA15, LMO3, GBP6, PPP1R1A, CPT1C, SLC38A11, XDH, SOBP, SACK1A, BAIAP2L1, ESPN, SV2B, ELL2, KY, COL6A5, AFF3, BCAS1, MAP7D2, DRC7, PRSS21, AKAP6, ERO1B, CYP4F22, TMEM130, SRRM3, S100B, EREG, KSR2, CCNA1, KCNH7, CAMK2N2, WNK2, SLC4A8, PTPRT, EFR3B, DSC3, NAT16, KCNJ5, SLC29A4, AGR3, ST6GALNAC1, ART4, HAP1, P2RX2, WDR17, CGB7, SLC17A4, ANXA3, CEND1, TRIM55, SULT1B1, KBTBD12, EID2B, RGN, S100A2, RBP7, PTGFR, PDE2A, CXorf58, GRIA3, ABO, CELF4, HS3ST5, ERP27, TPST2, BBC3, ALKAL1, TMEM198, FOXC2, MALL, CUZD1, ZNF98, CSTB, DRD4, RPL3L, S100A6, SYT7, GCKR, ANO1, GRM1, LYVE1, KCNH2, SLC6A16, KCNA3, HMGA2, H2BC26, GRIA1, NPTX2, ZBED2, BCL2L14, CLCN1, CTSV, KHDRBS2, HOXB7, RTBDN, RHOD, CD164L2, GHR, MUC4, SCARA5, S100Z, TEKT2, DRC1, ADGRB3, TSPEAR, FASLG, LHFPL4, PRAME, ZNF556, CASKIN1, GAS2L2, SGSM1, SEZ6L, ISG15, ATP10B, MAGI2, PLAC8, ASPDH, MOGAT2, SLC2A1, KCTD8, PARM1, BRINP1, OSBPL3, BARX1, CPA5, HMGA1, CSTA, HOXB9, ALPP, RCAN2, CLCA2, TUBAL3, PLK1, MPV17L, CADM2, CATIP, C7, ESRRG, RTL5, GPR35, AP3B2, CRYBG2, LRRC74A, MUC2, HSD17B14, LRRC31, TTR, GSTA4, LGR5, ADAD2, PLP1, AMN, HOXC10, RHPN2, NCAM1, TCEAL6, DAPL1, FLT3, OMP, CPE, GPR34, SACK1D, SLC38A4, HOXC9, ZNF185, SLC6A4, NTRK2, CDC20, NCALD, GPRIN3, SLC4A4, UGT1A10, MAP1B, TNR, EMCN, VILL, SCTR, SCN5A, ITGB4, PIK3C2G, ELAVL3, IL33, FAM110D, SLPI, CEMIP, NR1H4, PLPP4, COL26A1, C1QTNF9, MYBPC2, PCDHA6, PLIN5, IQCN, CACNA1D, SH3RF2, REM2, CADM1, ANKRD1, CST1, STUM, NRSN2, DNAI3, PAK3, TFF1, TDRD9, VWA5B2, COX6B2, CX3CR1, GPR20, HDC, ADAMTSL5, KIF1A, F11, LAMC2, NUP210L, IGSF11, GRIK5, MXD1, PRB3, CBLN1, CALN1, CGN, SCML2, ALS2CL, ELAVL4, ANKRD22, LRRIQ1, MIA, MUC12, SLIT1, KPNA7, TTYH1, CLU, GGTA1, TDRD6, AGMO, PADI1, GRIA2, CD70, MAGEL2, TM4SF20, TEX26, ALOX15, KCNK12, PPP2R2B, EDARADD, PF4, MEP1A, MAPT, TMEM179, PLCD3, SNCG, NR4A3, GPR27, AGXT, ANPEP, TF, TMEM150C, CPLX2, RGS4, TCERG1L, CPS1, HPCAL4, CA12, WSCD2, GPRC5D, EPHX4, GPLD1, CTSG, P2RY12, S100A5, SCN7A, CCNI2, CACNA2D2, RBM20, NUCB2, UNC13A, NLRP1, SERPINA5, CA4, TDRP, TRIM58, CDHR5, PNMA2, C6orf58, CHODL, GC, SLC23A3, RYR2, MNMIP1, LRRN3, SEPTIN5, CELF3, GPR150, SPIRE2, FHL5, SYN1, RTN4RL1, NUTM1, CEACAM6, ANO3, CADM3, P2RY1, PRKAR2B, VEPH1, PROM2, CELF5, TAT, HAS1, TSPOAP1, GIMAP5, LGALS3, CFAP70, CIMIP6, SMIM10L2A, SHH, LSR, SULT4A1, KIF5A, KLK6, SAXO2, ACMSD, PACSIN1, FBLN5, NRTN, IBSP, GALNT5, C6orf132, NET1, CARNS1, DMGDH, HS3ST1, SLC25A27, MAPK12, NOVA2, GPR135, C10orf105, RFLNA, FSIP1, DSG3, GRB14, FAM135B, RAB39B, SPINK5, TMEM255A, B3GALT2, INSC, SAMD9, COL7A1, CACNA1A, EPYC, GRIK3, NRSN1, PTPRS, RBM11, TAC3, KIAA0319, KLHDC8A, SPTBN4, ELOVL2, SCUBE3, TSHR, TMEM150B, CATSPER1, PENK, ADAMTSL3, ATP2A3, GNA15, PCSK9, NEK2, RND2, GIMAP8, BHLHE22, ARNT2, SLC1A2, SAMD11, TFF2, DPF1, FGB, FNDC5, P2RX6, CEP55, IL17C, KLHL32, SLC6A8, PHLDA2, DLG2, ENTPD8, SALL2, TRIM16, AKAP7, CTRL, HCN4, LGALS4, SBSPON, DUSP15, HLF, MAST1, ABCA9, ANKFN1, MYOM3, STC2, CACNG8, CDX1, SH3TC2, SCEL, LOXL2, CXXC4, SMCO2, C12orf56, ZNF750, SCD5, TRIM29, CABP7, SFRP5, QDPR, CEP126, HSPA6, HPDL, SCGB2A1, PAX6, MYT1L, GPR142, FFAR1, AVPR1B, PPP1R3G, LRRTM4, PTGDR2, PLPPR1, ANLN, PCDH1, KCNA2, NR1I2, EVPL, KCNH3, TRIM31, IL20RB, TRIM15, SLC7A14, LIFR, SUSD4, STYK1, SAPCD2, EPS8L1, PAPPA2, SLC6A17, NME9, ADH1B, RGS9, MELK, TMEM145, PSCA, PCYT1B, ELAPOR1, GALNT12, LBX2, SLC35F1, DACH2, ANGPTL4, S100A16, PEMT, KLK7, GSDMB, DPP10, EML6, UCN3, RHOV, POU6F2, BRINP2, ATP2B3, S100A11, S100A12, H3C4, NEUROD1, RGS17, FRMPD4, KLHDC7B, DUSP26, LANCL3, KCNB1, FAM177B, RSPO4, SIM2, CFAP161, SEC11C, KREMEN2, NLRP11, NKAIN4, GFRA3, LCN6, ZFP2, NME5, TOGARAM2, LRRTM3, PCSK1N, BAIAP3, UGT1A6, CLTB, IL13RA2, ADGRF3, GNG4, SCGN, KRT19, FHL2, EFCAB8, TCF23, CERS1, RAP1GAP2, NR5A2, CILP, RASGRF1, KCNK17, NAP1L3, FUT3, CTRB2, P2RY2, SFTA2, DNAJB13, SH2D5, CAMK2B, SERPINF2, FAM184A, CHGB, GRPR, GRM7, NRXN1, ST8SIA5, ATP1A3, TMEM74, HPCA, DIRAS3, SCG5, PRRT3, DKK4, GFRA2, TMEM132D, GAP43, SLC5A4, CDCP1, LRRC4, UNC79, LHFPL5, NRCAM, CYS1, VSIG1, SERPINB5, CELA3A, DCST2, GJD2, KCNN3, GJC3, MTMR7, RELN, SYNE1, CCDC184, PTGES, CDKN2A, ADGRL1, IHH, ARG2, LIPH, WFDC3, NBEA, PRRX2, ARHGEF26, VWA3B, KIRREL2, PGM5, TTLL6, LDLR, DUOXA1, AQP6, MGARP, DCT, NOL4, EYA2, MFSD2A, PRG4, NALF2, PEG10, SLC25A34, APLP1, GRM4, FGF12, COL17A1, DNER, H2BC5, CHRDL1, TMEM82, ESR1, CDH19, FERMT1, KRT13, MAP2, CFAP61, CHST8, GPC3, TTC23L, KIF26A, MYH1, KLK11, MAGEE2, REG4, RTN4R, VSIG2, KCNH1, PKP3, CXCL12, UPK2, ADA2, KL, KATNAL2, ABHD17C, BRSK1, IGF2BP3, RAB26, LRP1B, TRAM1L1, GLP1R, CBS, NEXMIF, ECM1, HBB, MPZ, XCR1, WFDC2, TSPAN33, CPNE4, GNAO1, FGA, NEURL3, ST6GALNAC5, S100A1, OTULINL, SOWAHA, AGBL4, WASF3, ZCCHC18, ZNF483, SLC6A13, LRRC2, FBXL16, STAT4, CDCA7, CELA2B, TFAP2C, TRABD2A, DCLK1, SOCS2, ELMO1, PACRG, CACNB2, BCO1, GJC2, S100P, DCC, MAPK10, STXBP5L, ESRRB, RGS11, GCGR, CHRNB2, EPHA2, PLEC, CDA, FAM167A, MAB21L2, BEX4, GAMT, CCDC110, PKD1L2, MIOX, IRX2, USP51, XKR4, CYP2B6, FXYD3, B4GALNT4, GALNT8, FBXW12, CD177, AHSG, ADAP1, PPM1E, PROK1, TRO, STXBP1, KRT40, VAV3, GNAZ, GLRA3, HK2, NEURL1, NPHS1, TMEM236, TEK, LRRC10B, CALB1, SYT16, CCDC158, GJB4, MYBPC1, TMEM61, CFAP53, MMP11, HSPA1A, HCN1, SPATA4, LMO1, NAP1L5, TLCD3B, SLC9A3, AQP4, ZG16B, CIMAP3, NECAB2, BIK, OASL, HMGCS2, DUOX1, FAM3D, NTSR1, H3C10, RXRG, NSG1, C5, C8orf74, NR0B1, SDCBP2, POPDC3, SNTG2, TINAG, CCR4, GAD2, KCNJ3, CAPN5, CYP26A1, PNLIP, SRCIN1, PEG3, ZNF491, B9D1, KISS1, CRIP3, SNAP91, ADAM8, PCDHB1, CLDN4, ICA1L, AOX1, SPDYC, SOX5, PEBP4, SYT5, CLTRN, F7, ASB16, KCNMB2, MARK1, DLG4, MROH5, TNFSF14, SYNGR1, PAX9, FREM1, RADIL, LINGO2, MAN1A1, LMO7, LAD1, RHBDL2, CSF3, HTR1F, SLC9A4, AZGP1, MYO3A, MTMR11, DPP6, MAMLD1, CCR2, UBE2QL1, HCN2, RP1L1, GALNT6, MYO1A, RAB3A, PSORS1C1, WNT10A, EEF1A2, MLIP, EXOC3L4, TBX15, SLC2A2, ID1, TMC7, IL1RN, SHISA7, SIGLEC15, MUCL3, NYAP1, TMEM232, PDE1C, EGLN3, INF2, KRT16, ABAT, TMEM63C, ADAMTS1, TRPV6, PM20D1, SLC16A12, KCNN4, PRR15, SYT6, NFASC, ASIC2, ITGB6, PADI3, FGF20, ARL14, BNIP3, RNF182, NECTIN4, RPH3AL, VIT, SST, DRC3, KRT15, PI16, UBE2C, TJP3, ATCAY, MET, LAMB3, KISS1R, PLEK2, SLCO5A1, CHGA, KCNG2, CTNND2, SLCO1C1, KCNA1, TP63, MACC1, REG3A, LAMB4, TMEM38A, XPNPEP2, SERPINA1, C1QTNF4, C2CD4B, FA2H, INSRR, CFAP95, LINGO4, REG1A, KCP, CLEC4G, SYT3, LPCAT4, MAFA, MAGEE1, TSPAN8, PRELID2, SDC1, CDHR4, RNF212, ST8SIA2, LY6H, ADCYAP1R1, CA14, MMRN1, CRMP1, SYNM, PRSS8, NANOS1, BCHE, NTRK1, JAKMIP1, SPSB4, TNNT1, CA9, DNAI1, SLC26A4, KIF12, ABCC9, ECT2, MST1R, SYP, RLN1, MAP6, B3GNT7, STAR, SYT9, CCKBR, ATP2B2, ABCA13, ASCL1, MICU3, SYNDIG1L, KCNJ6, OIP5, FGF14, HES2, CACNA1F, PSORS1C2, C1QTNF12, RAPGEF4, GAS2, ERICH3, CPEB1, BMPER, SFRP1, TMEM121B, ABCD2, ZNF667, ZBTB8B, AP1S3, MT3, ENAM, HOXA13, PI3, LGI1, DNAH2, MKI67, TIAM1, MSX2, SRSF12, TBX4, ZDHHC15, KLK10, GIMAP7, CLSTN2, HOXA11, ALB, FOSB, POF1B, PTGS2, SLC16A3, OTX1, FAM117A, RIIAD1, SCG2, KRT6A, CTSE, RADX, SH2D3A, CST6, SYT8, PNMA8A, ASPHD2, NAP1L2, CNKSR2, MMP13, XKR9, TNFRSF10A, ADTRP, PAH, NKX2-2, MADCAM1, KCNS2, FUT2, C16orf96, BTNL8, ADGRA1, ATRNL1, PRPH, TSPAN11, NPM2, CREB3L3, ZBTB16, LRRC66, MYO7B, CTTNBP2, DMBX1, ZNF385D, NLGN1, HFM1, KCNIP1, IGSF9, ZFR2, TMOD1, SLC5A5, RASD1, FAM133A, ACSL6, LRRTM2, FOXQ1, FER1L6, DHRS9, PTPRR, AXDND1, FSTL5, GJB3, CYP39A1, BMP4, SLC26A5, BNC1, GPA33, TP73, OGDHL, SELE, LPL, ATP2C2, MGAT4C, LGALS9B, EPHX2, FAM131C, SH3GL2, PTK6, GIPR, VIPR2, FCRLA, SYT4, CEACAM1, RFX6, AGTR1, SULT2B1, GPR162, PROX1, DCDC1, DGKB, IQSEC3, CFAP90, PTX3, TMEM196, STK33, KLHL41, CCDC13, ADORA2B, EPB41L3, PAK5, KIF19, GALNT16, CACNA1H, SLCO4A1, MUC17, DIRAS2, SLC16A11, CITED2, HEATR9, PRSS3, IYD, NPR1, AGT, CDH8, UGT2B15, MMP1, USP2, PCSK1, MMP24, SOX21, GPM6B, E2F7, FIBCD1, ABCC8, PLEKHN1, SOX11, LRP2BP, ODAD3, ALDH3B2, CLRN3, SYTL2, GABRQ, CIBAR2, TMEM45B, GNG2, STPG4, RPH3A, COL9A1, OCIAD2, PCLO, RUNDC3A, PLAT, SPX, BRSK2, ERBB4, CACNA1B, PTN, ZNF727, C11orf86, ACSL5, ENPP2, IQGAP3, ASB9, A2ML1, LEP, ZNF582, CLEC9A, EFNA2, MEDAG, CYP3A5, IGF2BP1, CPA2, SERPINA6, RTN1, DPYS, THBS4, CYP2C8, VTN, TMEM40, CLDN23, TNNT2, ALK, ACKR1, HOXB5, USH2A, CERS4, CYP2C18, PHGR1, PLD5, VAMP2, ZNF835, CCL2, SERTM1, CLMB, TPO, TMPRSS4, CNTN2, CELA3B, SLC16A5, RPS6KA6, NPR3, SCG3, ANXA10, CCDC141, CES1, ABCB1, ICAM5, KRTAP5-1, HOXB6, BEX1, RUNDC3B, CLCNKA, CSRNP3, ACY1, FOXP2, ZNF488, EDA, ADAMTS16, DIRAS1, CSF2, CTRB1, PLCXD2, NKAPL, TRMT9B, CEP15, CRABP2, SNCA, ALKAL2, GADD45G, VLDLR, PDE4C, INSYN1, KRT5, NQO1
Column: Table2.xls-Table_S2-baseMean

Genes (513): JUN, RFNG, ITIH4, AKT1, ACSL4, PLD2, COL15A1, DSG1, CYP2U1, AQP8, TPM1, MYBPC1, GUCY2C, STX6, MYD88, FLG, MYH7, ADORA1, MYBPC3, PNPLA3, TGFB1, SGCG, SMARCC1, LIPE, CCL7, RETN, TFPI, PIK3CG, SYT4, TM4SF20, MUC12, ADCY2, DGKG, SERPINA1, KLK3, IL11, KNG1, CEACAM1, PLA2G1B, NOG, ST6GALNAC1, TIMP1, MFNG, SIGMAR1, JAK2, KCNS3, LRP1, ACTN2, CTSK, LEP, LY6G6C, SMARCA4, GCNT4, SERPINC1, CTBP1, ICAM1, PRSS3, RAB11A, CD209, MAPK3, CPB2, DHCR24, ALPG, CYP46A1, OSM, GALNT5, CYP3A4, POU5F1, TRAF3IP3, CEACAM5, RBM15, GALNT17, MMP9, CBL, PGA5, MYOT, KCNC1, KCNQ5, MYH11, XIRP2, KRT18, PIP, FLNC, GRN, CA2, KCNG3, CPA4, DHCR7, COL5A3, CDH1, KCNAB2, IL26, CYP11A1, PRKCA, DMD, SYT1, FAXDC2, TOP2B, ZNRF3, TMEM63C, COL17A1, MDM2, CYP4F11, DGKZ, CYP4A22, COL2A1, TGFBI, TMEM40, CELA2A, MYL4, CD79A, MYL2, GP2, COL1A2, SERPINF2, SOCS5, PDE4A, SOX9, PGR, CFTR, SCGB1A1, INS-IGF2, HSD17B8, IL20RB, PTGS2, ALPL, CYP1B1, LIPG, CCND1, STX2, NPAS3, PRL, DGKH, APPL1, APP, PROZ, TATDN3, DSG3, MUC2, MAPK1, CALM1, A1CF, IL7R, SYNCRIP, CALM2, F2RL1, KCND2, STX8, H3-3A, GALNT18, TBXAS1, KPNA2, HTRA1, ACSBG1, KCNQ3, ABHD6, STS, CYP27A1, JAK3, MYH13, STATH, CHRM3, SUMO3, ESR1, CYP4F3, BSG, VIP, DPF3, ACSL5, B4GALT5, CTNND1, CELA3B, MPO, EBP, REG1A, CXCL12, PTH, COL3A1, USP25, SOCS3, CYP2J2, ATP5IF1, GNAS, COL14A1, PIK3CB, MYL1, APOB, RYR1, MNX1, DGKD, MMP3, GPC5, CYP2C18, CYP3A5, CYP3A7, TNNT3, MYH4, SMARCB1, ALB, KCNA10, PLPPR3, COL18A1, MUC5B, TCHH, MYOM1, KRT16, TNNI3, GALNT11, NEB, CYP2B6, CERS2, PPL, S100A2, BCL2, CXCR4, TNNI1, IBSP, HSPE1, TPM2, SCP2, TAT, LGALS3, FKBP10, GALNT1, GMPS, CHGB, H3-3B, KCNA6, BANF1, NTF4, CELA1, DDAH2, IL7, ANXA1, PADI3, ACSL1, SYTL4, POMC, PFN1, FOS, CSN1S1, FGF2, DNAJB11, KRT14, GALNT10, STX3, FKBP4, KCNQ4, BUB3, EGF, H4C16, SCT, KLHDC7B, SAE1, IRX2, CPN1, P4HTM, SMARCD2, NPY, APOBEC1, EDRF1, NCR1, MYOZ1, PNLIP, LAMTOR5, IL9, COL6A3, MYL3, TIMP3, KCNQ1, HORMAD1, CALM3, KRT20, KCNH2, CYP2C19, MYH2, ERG, KY, LTF, SEMA6A, ASPM, PROC, PEBP1, SERPINB8, CBLB, ALPP, SYCN, ACTL6A, STX4, IL22RA1, FMO1, KCNA2, PSMB7, SGCA, FHL1, SAMD4B, ALDH1A1, TST, CYP1A2, ACTL6B, EGFR, NAMPT, H4C8, CELA3A, CLPS, TRH, GNB1L, PLAUR, ECHDC2, COL8A2, LPL, GALNT13, GCNT1, SNTB1, GALNT7, MYBPC2, CPA2, CCK, SMARCE1, CYP3A43, MAPK9, UPK3A, TFF1, COL6A1, SRC, DGKA, CYP7A1, CYP4F2, DSP, VEGFA, F10, COL7A1, STX1A, PENK, HSPG2, TIMP2, SMARCA2, MUC6, BMP2, DNASE1, IL6, RUNX2, CPE, PRKCD, COL6A2, ACTN4, GNAI1, SYP, SV2C, DECR1, DNAH8, COL4A5, SMARCD1, ARL4C, ITLN1, KCNA4, CH25H, MYH1, LIF, IGF1, RNASE1, TNFRSF14, DGAT2, DCTN2, ACSL3, NKX2-1, ENO2, GNA11, DGKI, HHAT, NPR1, GK, DGAT1, ITIH1, LOX, KCNA5, PIK3CA, CTRB1, CDA, CYP2A6, NCAM1, CTRC, MYOM2, FLT3, TNNI2, TBC1D4, PLAT, PTPRC, TBC1D5, MUC1, GALNT8, APOE, CD46, A2ML1, PNLIPRP1, CYP2C8, TMEM179, CD19, TSPO, SPINK1, ITGB4, KCNC4, PRSS1, MAPK14, NOS3, CYP4A11, SMARCC2, PGA3, KCNH6, CEL, DST, CYP2C9, IL13, GP6, MUC4, CYCS, GALNT15, ELN, FAM163A, CYP21A2, TNF, COL11A1, NGF, LXN, RARRES2, MAPK8, FN1, IL17A, LAMC2, STX12, SMARCD3, KCNG1, B3GNT6, PLPP4, KIF26A, PTPN6, KRT6A, C1GALT1, TCAP, IVL, MMP13, CTSG, CANX, CD151, F12, CRYZ, GALNT3, MYH7B, KCNQ2, CPB1, CRP, LPA, GAPDH, MMP7, IL1B, CEACAM6, GNAI2, EMC1, SPARC, CALB2, COL1A1, IL1A, SELE, C1GALT1C1, STX7, SCG2, ERBB2, LIPC, FURIN, TP53BP2, F5, SUMO2, POFUT1, TYR, RB1, GALNT16, GALNT14, MOGAT3, C1orf105, PLPP1, COL28A1, DEPDC1, GPX4, VIM, LFNG, SULT2B1, MUC13, PLPPR2, PDIA2, CCL19, NEDD8, COL12A1, CAT, PIK3CD, S100B, TYK2, CPA1, TP53, BAG4, PLG, DES, MYH6, CXCL8, TNNT1, ABCF1, SPRR1A, CCL20, DGKE, CHAF1A, DXO, SHBG, CYP4X1, PLPPR4
Column: Table3.xls-Table_S3-protein1

Genes (436): POLR3C, GNA13, TFPI, GALNT2, PRSS1, KCNH3, KCNA7, ALOX15, ADAMTS5, CELA3B, PEMT, NRXN1, SERPINA12, HDAC7, KRT16, PLA2G1B, PTGES, PLEKHA8, LIPG, PLA2G3, CHGA, BCAN, KCNH1, KRT20, SOCS7, SOCS2, IL20, TPM4, PLD1, COL18A1, VPS72, AGR2, LPCAT4, LIPA, CTRB2, MYBPC1, COL5A2, LPCAT2, PARD3, DMRTA2, GPX5, PRDX6, PCSK2, PTGS1, JAK1, LPCAT3, GALNT6, CPA5, ZBTB22, TMOD4, GPX1, KCNF1, DGKH, COL22A1, PLA2G12A, NGFR, TCF19, PTPN4, DXO, KCNH8, MMP10, BFSP2, PLAA, VPS33A, PKP1, NTRK1, MBL2, MUC17, F2RL2, TPM2, SERPINI2, TFF2, ENPP2, C1GALT1, SPMIP2, MMP1, SOAT1, LYPLA1, CDX2, MEIS2, KCNS2, BLK, KCNG2, KCND1, TIMP4, ELAVL4, COL9A3, COL16A1, GALNT10, SPG7, RNASE1, ASPG, PATE1, LY6G5C, FLOT1, NRTN, TFAP2B, IER3, COL21A1, ENPP6, PAFAH1B1, SPINK5, TPM1, MUC15, IAPP, B3GNT4, SYT4, ST6GALNAC2, PHF10, LAMB3, SYCP1, CAP1, NTS, GALNT12, HTRA4, MUC7, KRT5, ST3GAL2, AKAP11, ITLN1, PPP1R11, SV2B, PLEC, SPRR1B, SCG5, PNPLA2, COL4A1, GALNT9, ANXA4, AMBN, KCNB1, PLA2G7, COL19A1, STX1A, AQP11, PLA2G15, ST6GALNAC4, MYH15, PLA2R1, AGPAT1, LAD1, LUC7L, KCNA3, B3GNT3, B3GNT2, FADS2, PHAF1, SOCS4, CELA2B, IL19, KPNA2, PTGIR, COL13A1, GNAI3, ARTN, GNAZ, CTRB1, LPCAT1, PLCG2, PRSS3, COL5A1, COL4A4, S100P, CGB5, PHF21A, OR2AE1, MMP13, B3GNT7, ASPM, HNRNPM, MMP14, RPS6KC1, PHF1, CNTF, EP300, KRT15, GALNT15, ARHGEF10L, AKR7A2, DGKI, DSCAML1, PDX1, ALOX5, DGKB, TRADD, CBLC, SOD2, GNAQ, SRRM4, ECHDC2, GP5, APOBEC1, SKIC2, ST3GAL3, F2R, GNAO1, KCNS1, UBIAD1, TMOD1, ALOX15B, NTF4, MBTPS1, MUC5B, SELENOI, DGKZ, ST3GAL4, PTGDS, MGLL, POU5F1, PVALB, KCNV2, GLI2, SPRR1A, SUMO1, C6orf136, MUCL1, CUZD1, PLPP2, DEFA5, COL26A1, COL20A1, GDNF, BAZ1B, LTA, DGKE, GALNT8, CREBBP, S100A2, SYCP2L, MYBPH, TRNAU1AP, GALNT11, FLG, ADAMTS3, ACTL6B, KAT5, ZG16, TYK2, C1GALT1C1, P2RX4, PISD, DDR2, FUT8, F2RL3, NR5A2, ACTN1, CLSTN1, TMBIM4, PHKG1, BSDC1, PLA2G6, PCLAF, PNLIP, PLA2G4D, ETS1, HLA-DPA1, IPO13, CPA6, CDKN1B, NCDN, JDP2, HLA-C, KLF11, TMEM201, MMP3, MMP8, KRT7, COMMD3, PTDSS1, WBP2NL, CPE, GALNT14, MOGAT3, UBQLN1, GALNT3, IRX2, KRT6B, LIPF, SYT1, CCHCR1, PENK, PNLIPRP3, AQP12A, PCP4, MUC20, SLC16A4, CHRNA10, COL9A1, CGB8, PLA2G4A, ATF3, PLCG1, VIPAS39, SYCN, NTSR1, ACSL6, SERPINA10, ST3GAL1, ADRM1, COL4A3, KCNG4, TFF3, COL4A6, SV2A, KCNH7, COL10A1, VPS33B, CLPS, PFKM, CELF2, VARS2, SYNE3, PLPP1, CPA2, GNA12, LRTM2, TMEM63C, CEACAM5, COL17A1, PLA2G12B, CHDH, ADAMTS4, APOBEC2, AGK, PRKCB, DGKD, CTNND1, PTF1A, PNPLA7, PAFAH2, CELA2A, PTDSS2, KRT17, IL20RB, SERPINF2, TECTB, PTAFR, BGN, CGB7, GALNT13, CHPT1, COL8A1, SOAT2, PAX5, ARID1A, CELA1, GALNT5, LY6G6C, COL4A2, PRKCG, BPI, COL24A1, B3GNT6, INTS7, PROK1, GLTP, KCNH4, SP8, CTRC, LAIR1, IL31RA, ELANE, PLA2G2A, LIPC, PNPLA6, PLEKHA3, LYPD3, CPA1, ACSBG2, ALOX12B, TNNC2, ZYG11B, NTRK2, MUC2, SCG3, SACK1F, SOCS1, KCNC2, LY6D, ST6GAL1, CYP2E1, TAC1, KRT6A, NTRK3, GP2, FAM107B, PNLIPRP1, CEL, GALNT1, TMEM179, SERPINA1, IL20RA, KCNV1, CHGB, PADI3, DSG3, SGCB, C2, CPN2, CHAT, DGKA, ITGA6, CPLX1, DGKG, COL23A1, CPB1, TCHP, SERPINB13, KCNH6, ALOX12, PAFAH1B3, MYH3, TAPBP, KCNH5, S100A7, COL27A1, CELA3A, DGKQ, KLHDC7B, HMGB3, BDNF, CTNNBIP1, KCND3, SLPI, COL9A2, LGALS7B, KRT14, ARID1B, GDAP2, PLB1, B3GNT5, RNF39, PLEKHM1, IL24, C1orf146, KCNAB3
Column: Table3.xls-Table_S3-protein2

Genes (26): UBE2C, H2BC11, CDA, KRT17, GJB5, GPR87, S100A2, ANXA8, SAPCD2, MELTF, PTGES, CDC20, KRT6A, PLK1, CEP55, MKI67, NEK2, CELSR1, KRT16, ANLN, HMGA1, PKMYT1, FOSL1, HJURP, MELK, SACK1A
Column: Table4.xls-Table_S4-variate

Genes (16): TMEM131, MAP2K4, KDM6A, ROBO2, CHD6, CMYA5, NIBAN3, CDKN2A, CSMD1, ADGRL2, TP53, RP1, PKHD1, KRAS, NLRP8, VPS13B
Column: Table5.xls-Table_S5-gene

Paper: PMC11968369
